Paper: PMC10937393 (part 2 of 3)
Source: Rummagene, which extracts columns of genes from supplementary tables. Genes are given as human symbols even where the study used another organism, and not in the table's order.

Column: 41588_2024_1653_MOESM5_ESM.xlsx-24-Symbols
Genes (1129): AAGAB, ABAT, ABCA12, ABCB8, ABCB9, ABCC9, ABCD4, ABHD5, ABTB2, ACACB, ACADL, ACER2, ACLY, ACP2, ACSS2, ACTB, ACTG1, ACTR2, ACTR6, ADAMTS10, ADAMTS19, ADAMTS8, ADAP1, ADAT2, ADCY1, ADHFE1, AFAP1, AGAP3, AGMAT, AGPAT4, AHI1, AHRR, AKAP19, AKAP3, ALDH7A1, ALDOA, ALDOC, ALKBH5, ALKBH8, ALPK3, ALS2CL, AMER1, AMER2, ANKRD12, ANKRD29, ANKRD46, ANKRD6, ANKRD9, ANLN, ANO10, ANO3, ANXA7, AP1G2, AP1S2, APOLD1, ARAP1, AREL1, ARF3, ARFGEF2, ARHGAP23, ARHGAP28, ARHGEF2, ARL4C, ARL9, ARPC4, ASPRV1, ASS1, ATF7, ATG14, ATG4B, ATP1A1, ATP1A3, ATP1B1, ATP2B1, ATP5F1A, ATP5F1B, ATP5MC1, ATP5PB, ATP6V0A2, ATP6V0C, ATP6V1A, ATPAF2, ATXN7L2, ATXN7L3B, AUTS2, AXIN2, B4GALT6, B4GAT1, BACE1, BACE2, BAHCC1, BAIAP2, BASP1, BAZ1A, BBOX1, BBS1, BCAN, BCAR1, BCAT1, BCAT2, BCL2, BCL2L11, BCOR, BLOC1S6, BMPR1B, BNC2, BNIP1, BNIP3L, BOLA3, BRAT1, BRINP1, BSG, BTBD2, BYSL, C10orf143, C11orf87, C14orf93, C15orf61, C1QTNF2, C20orf96, C2orf72, C3orf52, C3orf62, C5orf22, C5orf52, C7orf57, C8orf33, CABCOCO1, CACNG2, CACNG7, CADM1, CADM2, CADPS2, CALCB, CALN1, CALR, CALY, CAMK1G, CAPN7, CARF, CASP7, CATSPERE, CBFA2T3, CBFB, CC2D1B, CCDC138, CCDC169, CCDC169-SOHLH2, CCDC191, CCDC32, CCDC38, CCDC39, CCDC43, CCDC62, CCDC81, CCKAR, CCNA2, CCNB1IP1, CCND2, CCND3, CD200, CD99L2, CDC42SE1, CDH20, CDH22, CDH7, CDIN1, CDK12, CDK18, CDKL1, CDKN1A, CDS1, CEACAM19, CEBPZ, CELF3, CELF4, CELSR2, CELSR3, CENPC, CEP126, CEP290, CEP95, CERS5, CFAP100, CFAP161, CFAP221, CFAP263, CFAP298, CFAP299, CFAP44, CFLAR, CHCHD2, CHD9, CHDH, CHGB, CHKA, CHMP2A, CHPF, CHRNA3, CHST1, CHST13, CIRBP, CISD2, CKB, CKLF, CKLF-CMTM1, CLDN1, CLEC14A, CLK1, CLMN, CLN3, CLPTM1, CLTC, CNGB1, CNOT11, CNTN6, CNTNAP4, COL12A1, COL4A2, COPG1, COPS7A, CORIN, COX10, COX14, COX6B1, COX7A2L, COX8A, CPAP, CPM, CPNE4, CPT1C, CR1, CR2, CRADD, CRELD1, CRH, CRYZ, CRYZL1, CSPP1, CST3, CTBP1, CTSC, CUL1, CUL7, CWF19L2, CXXC4, CYCS, CYP39A1, DALRD3, DAZAP1, DCBLD2, DCLRE1C, DCTPP1, DCUN1D1, DDX47, DDX60, DENND2A, DENND4A, DENND5B, DESI1, DFFA, DGKA, DGKK, DHPS, DHX34, DIXDC1, DLG1, DLG3, DNA2, DNAAF8, DNAH9, DNAI7, DNAJB1, DNAJB2, DNAJC4, DNASE2, DOC2A, DOCK5, DPH2, DPYD, DRC3, DRC4, DSE, DTWD2, DVL1, DYNLT5, DYSF, E2F3, ECE1, ECHDC1, EEF1D, EFEMP1, EFHC1, EFHD2, EHD4, EI24, EID1, ELK1, ELMOD1, EMP2, ENOPH1, EOGT, EPHB6, EPM2A, ERO1B, ESRRA, ESYT3, EXD2, EXTL2, EZH1, EZH2, FADS1, FAHD2B, FAIM2, FAM133B, FAM151B, FAM171A2, FAM174A, FAM20B, FAM229A, FAM43B, FAM78B, FANCM, FARP2, FASTKD1, FASTKD3, FAT3, FBN2, FBXL14, FBXO36, FBXO8, FEZ1, FGF17, FKBP11, FKBP3, FMC1-LUC7L2, FNDC10, FNIP1, FOXO1, FPGT, FPGT-TNNI3K, FTCDNL1, FXR1, GAB1, GABPB1, GALNT16, GAPDH, GAS2, GAS6, GBA2, GBE1, GBX2, GCA, GDE1, GEMIN8, GET4, GFM1, GGCX, GHDC, GIT2, GLIS1, GLIS3, GLYATL1, GLYATL2, GMDS, GNMT, GOLGA7B, GOLT1B, GOT1, GPATCH2, GPC1, GPC5, GPCPD1, GPHRA, GPHRB, GPR135, GPR162, GPR88, GPRASP3, GPRC5B, GPSM1, GRB14, GRID2, GRINA, GSAP, GSDME, GSPT1, GSTCD, GSTM1, GTF3C6, GUCY1A1, GUSB, GYG1, GYPB, GYPE, H1-1, H1-3, H2AC17, H2BC18, HAGH, HAUS6, HCCS, HEATR3, HEBP2, HELZ, HENMT1, HERC6, HERPUD2, HEY1, HGS, HHAT, HIBCH, HIKESHI, HLA-F, HMGB1, HMGB3, HMGCR, HMGXB3, HMGXB4, HNRNPH3, HNRNPUL1, HOGA1, HPSE, HR, HROB, HSD11B1, HYCC1, HYOU1, IDH3A, IKBIP, IL21R, IL34, INIP, INTS11, INTS12, INTS15, IQUB, IRF3, IRS4, ITGA1, ITGA11, ITGA2, ITPA, ITSN2, JAM2, JAM3, JMJD6, JUND, KANK4, KAT5, KAT6A, KCNA2, KCNA6, KCNIP1, KCNK12, KCNMB2, KCNMB4, KCNT2, KCTD10, KDM2A, KDR, KIF14, KIF18B, KIFBP, KIT, KLF15, KLHL25, KMT2C, KMT2E, KNDC1, KPTN, KSR1, L3HYPDH, L3MBTL1, L3MBTL3, LANCL1, LDHA, LETMD1, LGI1, LGI2, LHFPL4, LIMD2, LIME1, LMNB1, LMNTD1, LONRF1, LONRF3, LRCH4, LRRC14, LRRC14B, LRRC32, LRRC37B, LRRC63, LRRC73, LRRIQ3, LRRIQ4, LSM14A, LUC7L2, LY86, LYPD6, LYPD6B, LYRM2, LYSMD2, LYSMD4, MAGED2, MAGEE1, MALSU1, MAML2, MAP1B, MAP3K1, MAP3K12, MAP3K5, MAPK14, MAPK4, MAPKAPK5, MARCHF3, MARK3, MAST1, MCF2L, MCFD2, MCMDC2, MDFIC, MDH1, MDH2, MED21, MERTK, METTL14, METTL21A, METTL25B, MFN1, MFN2, MFSD11, MFSD2B, MGARP, MGRN1, MIB1, MID1, MIDEAS, MINAR2, MINDY3, MITD1, MKKS, MKLN1, MKNK2, MLLT6, MLXIPL, MOB1A, MON1A, MORC3, MORN5, MPDZ, MPG, MPHOSPH8, MPP7, MRM1, MRM2, MSH4, MSH6, MSL2, MSRA, MT2A, MTHFD1L, MTRF1L, MXD1, MXD4, MXI1, MXRA7, MYL12B, MYO16, MYO5C, MYO7A, N4BP2L2, NAA15, NAA16, NAA25, NAA38, NABP1, NAGLU, NAMPT, NAP1L5, NAPEPLD, NAPG, NARS1, NCALD, NCAN, NCBP1, NCDN, NCOR1, NDRG1, NDRG4, NDUFAF3, NDUFAF6, NECAP1, NEFH, NEFL, NEK7, NEUROD4, NFAM1, NFATC2IP, NGF, NLN, NMBR, NME9, NMNAT1, NNT, NOL6, NOX4, NPAS4, NPM1, NPR2, NPR3, NPRL3, NR3C1, NR4A3, NRBF2, NRXN2, NRXN3, NSUN6, NT5DC3, NTN1, NTS, NUBP1, NUCB2, NUDT16L1, NUP62CL, NXN, NYNRIN, OCIAD2, OSTC, OSTM1, OTUD4, OXA1L, P2RX5, P2RX7, PABPC1, PAIP2B, PAN2, PAPOLA, PARD3B, PARD6A, PARD6G, PARM1, PARP6, PCBD2, PCDH18, PCDH9, PCED1A, PCED1B, PCF11, PCID2, PDCD6, PDCL3, PDE10A, PDGFRB, PDGFRL, PDHA1, PDS5A, PDZRN4, PEDS1, PEPD, PER3, PFKFB1, PFKP, PGAP4, PGK1, PHF1, PHF2, PHF21A, PHOSPHO1, PHTF1, PIAS4, PIGO, PIGP, PIGT, PIM2, PINK1, PINLYP, PINX1, PIP4P1, PITPNA, PKIB, PKM, PLA2G15, PLA2G7, PLCH1, PLD6, PLEKHA1, PLEKHB2, PLEKHD1, PLK2, PLOD1, PLOD3, PLPP1, PLXNA2, PLXNC1, PNISR, PNMA3, PNOC, PNPLA7, PNPO, POLD1, POLE2, POLL, POLR1H, POLR2L, PON2, PPFIBP1, PPIL3, PPP2R1B, PPP2R2D, PPP2R3A, PPP2R3C, PRCP, PRDM7, PRDX3, PREPL, PRIM1, PRIM2, PRKACA, PRKAG2, PRKCA, PROCA1, PRPF31, PRPS1, PRR3, PSMA3, PSMD2, PTGER2, PTOV1, PTPN13, PTPN4, PTPRU, PTRH2, PUM3, PUSL1, PXK, QSER1, QTRT2, RAB24, RAB37, RAB3A, RAB3C, RAB6A, RAD18, RAD54L, RAE1, RANBP2, RAPGEF3, RARB, RASA3, RASD2, RBBP6, RBBP8, RBM14, RBM14-RBM4, RBM20, RBM3, RBM43, RCAN3, RDM1, REC8, RECQL4, RELA, RELN, RESF1, REV1, RFC3, RGMA, RGS7BP, RHBDL1, RHOF, RHOJ, RIC1, RNASEH1, RNASEH2C, RND3, RNF112, RNF212B, RNF215, RNF216, RNH1, RNMT, ROCK1, RORC, RPGR, RPL10A, RPL37A, RPN1, RPS6KB1, RRAGC, RSAD1, RSRP1, RTF1, RTL9, RUNDC1, RUNX1, RUNX1T1, RXRB, SAMD14, SATB1, SATL1, SCFD2, SCG2, SCHIP1, SCN1B, SCO2, SDC3, SDR39U1, SEC11C, SELENOO, SEM1, SEMA4A, SEZ6L, SFMBT2, SFT2D2, SFTPD, SGCZ, SGMS1, SGSM1, SH3BGRL3, SH3PXD2A, SH3PXD2B, SHC4, SHCBP1, SHKBP1, SHPRH, SIAH1, SIL1, SIMC1, SIRAL1, SKP2, SLC19A1, SLC1A1, SLC1A5, SLC1A6, SLC22A3, SLC25A28, SLC25A30, SLC25A33, SLC25A44, SLC25A5, SLC27A1, SLC27A4, SLC2A12, SLC35B1, SLC35B2, SLC35B4, SLC43A1, SLC44A3, SLC4A1AP, SLC4A5, SLC4A8, SLC5A8, SLC68A1, SLC6A15, SLC6A17, SLC71A2, SLC7A11, SLC9A1, SLC9A8, SMAD1, SMAD5, SMC5, SMIM10L2B, SMIM7, SMKR1, SMURF1, SMURF2, SMYD5, SNAP23, SNAPC4, SNRPA, SNRPF, SNX8, SOX13, SP1, SPAG5, SPATA32, SPATA6L, SPECC1L, SPICE1, SPIDR, SPINDOC, SPMIP5, SPON1, SPRING1, SPTSSB, SRD5A1, SREBF1, SRM, SRPK1, SRRM4, SRRT, SS18L2, SSBP4, SSR2, SSR3, SST, ST3GAL6, ST6GAL2, ST8SIA2, ST8SIA6, STAMBPL1, STARD10, STARD4, STARD5, STARD6, STARD9, STAT5B, STK3, STK32A, STKLD1, STMN2, STRAP, STX17, STXBP4, STXBP5L, SUGCT, SV2C, SYN3, SYNDIG1L, SYNJ2BP, SYT11, SYT12, SYT9, TAB2, TANGO6, TARBP1, TAX1BP3, TBC1D22B, TBC1D24, TBC1D4, TBC1D8, TBXAS1, TCEAL6, TECR, TENT5A, TET3, TFIP11, THBS1, THOP1, THSD1, THSD7A, THTPA, THY1, TIMM23B, TIMP3, TIPARP, TIRAP, TK2, TLE6, TMBIM6, TMEM130, TMEM132A, TMEM145, TMEM167A, TMEM186, TMEM200A, TMEM217, TMEM243, TMEM255A, TMEM63A, TMEM97, TMSB4X, TMT1A, TMTC2, TNFRSF21, TNFRSF6B, TNS3, TOM1L1, TOMM20, TP53INP1, TPH2, TPI1, TPM2, TPM3, TPRKB, TRAF7, TRAM2, TRANK1, TRAPPC14, TRAPPC6A, TRAPPC9, TRDMT1, TREX1, TRHDE, TRIT1, TRNAU1AP, TRNT1, TSHZ1, TSHZ3, TSPAN12, TSPAN14, TSPAN17, TSPAN5, TSPOAP1, TTC1, TTC14, TTC29, TTPA, TUBA1B, TUBB3, TUG1, TUT4, TXNIP, TYW1, UBB, UBE2H, UBE2N, UBP1, UBR5, UEVLD, UFSP2, UGGT2, ULK4, UMAD1, UPF1, UPP2, UQCC4, UQCRFS1, UQCRQ, UROS, USE1, USP13, USP14, USP18, USP34, USP46, USP47, USP6NL, UTP20, UTP23, UTRN, UTS2B, VARS2, VAV3, VGLL4, VMP1, VPS11, VPS39, VXN, WAC, WASF2, WDR12, WDR27, WDR45, WDR46, WDR5B, WDR6, WDR83, WIPF1, WNT2B, WNT5B, WWTR1, XK, XKR7, XRCC4, XRCC6, XRN1, XRRA1, YBX1, YIPF6, YLPM1, YPEL1, YTHDF1, YWHAB, YWHAZ, ZBED4, ZBED5, ZBTB40, ZBTB46, ZBTB8B, ZC3H14, ZCCHC14, ZDHHC15, ZDHHC24, ZDHHC7, ZFHX2, ZFPM1, ZGPAT, ZIK1, ZMYND12, ZMYND8, ZNF143, ZNF155, ZNF18, ZNF185, ZNF20, ZNF217, ZNF223, ZNF235, ZNF263, ZNF345, ZNF347, ZNF395, ZNF397, ZNF410, ZNF428, ZNF449, ZNF493, ZNF496, ZNF516, ZNF518B, ZNF519, ZNF521, ZNF527, ZNF546, ZNF549, ZNF550, ZNF551, ZNF571, ZNF576, ZNF596, ZNF628, ZNF638, ZNF675, ZNF684, ZNF692, ZNF695, ZNF704, ZNF706, ZNF732, ZNF765, ZNF776, ZNF780B, ZNF829, ZNF83, ZNF879, ZSCAN30

Column: 41588_2024_1653_MOESM5_ESM.xlsx-25-Symbols
Genes (1605): A2M, AAGAB, AAK1, AASS, ABCD4, ABCG1, ABHD14B, ABI1, ABI3BP, ABLIM3, ABRACL, ACACB, ACAD10, ACBD3, ACE, ACER2, ACSL3, ACTB, ACTN4, ACTR2, ADAM19, ADAM22, ADAMTS10, ADAMTS3, ADAP1, ADCK1, ADCYAP1R1, ADD2, ADGRB1, ADRA1D, ADRA2C, ADSS2, AEBP2, AGAP3, AGGF1, AGL, AGPAT4, AHDC1, AIFM1, AIMP1, AKAP11, AKAP19, AKNA, AKT2, ALDH2, ALDOA, ALDOC, ALG11, ANK3, ANKDD1A, ANKRD13D, ANKRD29, ANKRD46, ANKRD53, ANKRD6, ANLN, ANO3, ANO4, ANO5, AOX1, AP3B2, APOB, APOLD1, APP, APPL2, ARAP1, AREG, AREL1, ARFGEF2, ARHGAP17, ARHGAP18, ARHGAP21, ARHGAP23, ARHGEF17, ARHGEF4, ARK2N, ARL4C, ARL6IP1, ARMC1, ARMC3, ARMC8, ARMH1, ARRB1, ARRB2, ARSF, ASB16, ASB2, ASIC1, ASIC2, ASPDH, ATAD1, ATG16L2, ATG3, ATG4B, ATIC, ATP1A1, ATP1B1, ATP2B1, ATP5F1A, ATP5F1B, ATP5F1C, ATP5MC3, ATP5ME, ATP5MK, ATP5PB, ATP6V0E2, ATP6V1A, ATP6V1E1, ATP6V1F, ATP8B1, ATP9A, ATPAF2, ATXN2, ATXN7L2, AXIN2, AZIN2, B4GALT1, B4GALT6, BACH1, BAG1, BAHCC1, BAIAP2, BANF1, BBOX1, BBS1, BCAN, BCAR1, BCAS2, BCAT1, BCHE, BCL2, BCL2L12, BCOR, BCR, BEND4, BEND6, BEX2, BEX3, BEX5, BICRA, BLOC1S6, BMP1, BMP2, BNIP3L, BPGM, BPNT2, BRD4, BRF1, BRINP3, BRIX1, BRSK2, BSDC1, BTBD2, BTG1, BUD23, BZW1, C12orf75, C19orf47, C1QL2, C1QTNF7, C1orf122, C1orf53, C2, C2orf15, C2orf92, C3orf52, C5orf63, C6orf120, CA12, CA2, CABCOCO1, CABLES1, CACHD1, CACNG2, CACNG7, CADM1, CADPS2, CALB1, CALCB, CALCOCO1, CALM2, CALU, CALY, CAMK1, CAMK2A, CANT1, CANX, CAPN5, CAPZB, CASTOR2, CBLN4, CBX3, CCDC137, CCDC157, CCDC169, CCDC169-SOHLH2, CCDC184, CCDC191, CCDC192, CCDC38, CCDC47, CCDC85B, CCDC91, CCNA2, CCNB3, CCND3, CCNG2, CCR7, CCT2, CCZ1B, CD99L2, CDC123, CDC25B, CDC42EP3, CDC5L, CDH19, CDH6, CDIN1, CDK12, CDK18, CDO1, CDS1, CDV3, CEACAM19, CEBPD, CELF4, CELF5, CELF6, CENPC, CENPE, CENPT, CEP120, CEP63, CEP89, CERKL, CFAP100, CFAP251, CFAP263, CFAP298, CFAP300, CFAP44, CFAP47, CFAP99, CFL1, CGN, CHCHD2, CHD4, CHGB, CHKA, CHP1, CHRAC1, CHRD, CHST1, CHST15, CHURC1, CIP2A, CISD1, CISD2, CITED2, CIZ1, CKAP5, CKB, CKLF, CKLF-CMTM1, CLCN3, CLIC4, CLIC5, CLIP2, CLN3, CLNS1A, CLPTM1L, CLPX, CLTC, CLUL1, CMIP, CMPK1, CNBP, CNIH2, CNNM3, CNOT11, CNOT3, CNR1, CNST, CNTFR, CNTN5, CNTN6, CNTNAP4, CNTNAP5, COLEC10, COMMD7, COPG1, COPS3, COPS7A, COPS8, COPS9, CORO2B, COX10, COX14, COX4I1, COX5A, COX5B, COX6A1, COX6B1, COX7A2, COX7B, COXFA4, CPAP, CPED1, CPNE5, CPNE8, CPSF7, CPT1A, CPT1C, CPT2, CRELD1, CRH, CRMP1, CROCC, CROT, CRYZ, CSDE1, CSMD3, CSRNP1, CTBP1, CTC1, CTDSP2, CTIF, CTNNBIP1, CTPS2, CTSL, CUBN, CUL7, CUX1, CUX2, CXCL14, CXXC1, CXXC4, CYB5D2, CYC1, CYCS, CYGB, CYP1A1, CYP1B1, CYSTM1, CYTH2, DAGLA, DALRD3, DAPK1, DAZAP1, DBF4, DCAF11, DCAF12, DCHS2, DCTPP1, DDR1, DDX24, DDX47, DDX51, DDX56, DEAF1, DECR1, DEDD2, DEMA1, DENND2A, DENND4A, DENND4B, DFFB, DGKE, DGKG, DGKH, DGKZ, DHDDS, DHODH, DHRS11, DHX34, DHX36, DHX40, DIO2, DIP2A, DIP2C, DIXDC1, DLD, DLG1, DLGAP1, DNAAF8, DNAJB2, DNAJB9, DNAJC13, DNAJC4, DOCK9, DOP1B, DPF1, DPF2, DPF3, DPH1, DPH2, DPH3, DPM2, DPYSL3, DPYSL5, DRC3, DRG2, DRP2, DSEL, DSTN, DTWD2, DTX4, DUSP4, DVL2, DYNC1H1, DYNC2LI1, DYNLL2, DYNLT1, DYNLT3, DYNLT5, E2F3, E2F4, EAF1, ECE1, EEF1B2, EEIG1, EFNB1, EID1, EIF4A2, EIF4G2, EIF4G3, EIF5A2, ELAPOR2, ELK1, ELK4, ELMOD1, EMC4, EMID1, ENO1, ENSA, EOGT, EP400, EPB41L4B, EPRS1, EPS15L1, EPSTI1, ERCC6L, ERI2, ERI3, ERV3-1, EVL, EXD2, EXOC1, EXOC8, EXTL1, EXTL2, F5, FAHD2B, FAIM2, FAM107B, FAM117A, FAM117B, FAM135A, FAM151B, FAM174A, FAM180B, FAM184B, FAM193B, FAM199X, FAM204A, FAM217B, FAM229A, FAM234B, FAM81A, FANCF, FANCM, FAU, FBXL14, FBXL2, FBXO16, FBXO21, FBXO42, FBXO9, FCHO1, FCSK, FECH, FEZ1, FGF17, FGF2, FHIP2B, FIG4, FIRRM, FKBP2, FLCN, FLOT2, FLRT1, FNDC5, FNTA, FOXK2, FOXM1, FPGT-TNNI3K, FRAS1, FREM1, FREM3, FREY1, FRMD3, FUNDC1, FUNDC2, FXYD6, FXYD6-FXYD2, FYB1, FYN, FYRD1, FZD5, FZR1, GAB1, GAB2, GABRA1, GABRB2, GALNT10, GALNT16, GAPDH, GARRE1, GAS2, GAS6, GATM, GCHFR, GCLM, GCNT1, GDA, GDE1, GET4, GFM1, GFOD1, GFRA2, GGA1, GGNBP2, GHITM, GJD2, GLIS1, GLMN, GLOD4, GLRA3, GLRX, GLS2, GLYATL2, GM2A, GMDS, GNAI2, GNB3, GNB4, GNG11, GNL1, GNL3L, GOT1, GOT2, GPAT3, GPATCH2, GPR108, GPR137B, GPR137C, GPR162, GPR179, GPR22, GPR37, GPR6, GPR88, GPRIN1, GPRIN2, GPX4, GRIA3, GRIK1, GRIK5, GRIP2, GRWD1, GSDME, GSR, GSTM1, GTF3A, GTF3C5, GTPBP2, GULP1, GYPB, GYPE, H2BC18, H4C2, HACD4, HAGH, HAPLN2, HCRTR2, HDAC1, HDAC11, HDAC4, HDAC9, HEATR3, HEATR6, HECA, HEMK1, HERC4, HEXIM1, HEY2, HHAT, HIBCH, HILPDA, HINT1, HINT2, HIP1, HIVEP3, HLA-F, HMCN1, HMGB3, HNRNPAB, HNRNPH3, HNRNPUL1, HOMEZ, HPRT1, HPSE, HS3ST1, HS3ST5, HS6ST1, HSD17B4, HSD17B8, HSD3B7, HSP90B1, HSPA5, HSPA8, HTATSF1, HTR1A, HTR3A, HUS1, HYAL2, ICA1, IDH3A, IFFO2, IFI16, IFI6, IFNAR1, IFT140, IGDCC4, IGF1, IGF1R, IGFL4, IGSF1, IGSF11, IGSF9B, IKBKB, IKZF4, IL21R, IL34, IL6ST, IMMT, INA, ING3, INSR, INSYN2B, IP6K2, IPO7, IQCJ, IQCJ-SCHIP1, IQCK, IQSEC1, IQSEC2, IRF3, ISG20, ISOC2, ITGA2, ITGA4, ITGB1, ITGB5, ITPK1, ITPR1, IVD, JAG1, JAGN1, JAKMIP3, JAM2, JAM3, JMJD7, JMJD7-PLA2G4B, JPH1, JPH4, JUND, KANK4, KAT14, KCNA1, KCNA3, KCNAB1, KCNB1, KCNB2, KCNC4, KCNIP2, KCNIP3, KCNJ6, KCNK10, KCNK12, KCNS2, KCTD8, KDELR2, KDM5C, KIF14, KIF21B, KIF3A, KIF3B, KIF4A, KIFBP, KIZ, KLF15, KLF2, KLHL21, KLHL5, KLRG1, KMT2E, KNDC1, KPNB1, KRAS, KSR1, KSR2, KY, L3HYPDH, L3MBTL1, LAMP5, LAMTOR2, LAMTOR3, LANCL1, LARS2, LDHA, LDHB, LDLRAD3, LEKR1, LENG8, LETM2, LGR5, LHFPL1, LIG1, LIMS1, LIPJ, LIX1, LLGL1, LMBRD2, LMO1, LMOD3, LONRF3, LPGAT1, LPXN, LRP10, LRRC14, LRRC2, LRRC37B, LRRC39, LRRC63, LRRC74B, LRRC8B, LRRFIP2, LRRIQ1, LRRIQ3, LRRN4, LRWD1, LTBP3, LTO1, LUZP1, LXN, LYPD6B, LYSMD4, LZTS3, MACROD1, MAD1L1, MAD2L2, MAGED2, MAGEF1, MAML1, MAML2, MAP1B, MAP3K10, MAP3K3, MAP4K4, MAP6D1, MAP7D2, MAPK14, MAPK3, MAPK8IP2, MAPRE3, MAPT, MARCHF1, MARK3, MAST1, MAT2B, MATN2, MBOAT2, MBTPS2, MCC, MCF2L, MCMDC2, MCUR1, MDH1, MDP1, ME3, MEAK7, MED11, MED15, MED19, MED21, MED22, MED25, MED9, MEGF11, MERTK, MFN1, MGAT5, MICAL3, MICOS13, MIDEAS, MINDY2, MITD1, MITF, MKKS, MKNK2, MLXIP, MLXIPL, MME, MMP24OS, MOAP1, MOCS1, MORF4L2, MORN5, MOXD1, MPC1, MPG, MPHOSPH8, MPP1, MPP2, MPV17L2, MRPL12, MRPL15, MRPL17, MRPL27, MRPL51, MRPL54, MRPS11, MRPS7, MRTFA, MSH4, MSI2, MTARC1, MTCL2, MTIF3, MTMR11, MTMR6, MTSS1, MTSS2, MTTP, MVB12A, MXD1, MXD4, MXI1, MYH7B, MYL5, MYO6, MYO7A, MYO9B, MYSM1, MYT1L, N4BP2, N4BP2L1, NAA10, NAGLU, NAP1L1, NAP1L5, NARS1, NATD1, NAV1, NBDY, NBPF1, NBPF9, NCALD, NCAM1, NCAPH2, NCDN, NCK2, NCKAP5L, NCKIPSD, NCLN, NCOA5, NDRG2, NDST2, NDUFA5, NDUFAF3, NDUFAF6, NDUFS5, NDUFS7, NECAP2, NEDD4, NEDD4L, NEFH, NEFL, NEK5, NEK6, NETO1, NETO2, NEURL1, NFATC2, NFATC3, NFKB2, NGF, NHSL3, NIP7, NMBR, NME1, NME1-NME2, NME2, NME9, NMNAT1, NNMT, NNT, NOD1, NOL4L, NOP2, NOS1AP, NOTCH2, NOVA2, NPEPPS, NPHP1, NPRL3, NPTX2, NR3C1, NR4A3, NRIP2, NRIP3, NRP2, NRSN1, NRXN2, NSG1, NSUN6, NTAQ1, NTSR2, NUAK2, NUBP1, NUDT17, NUDT7, NUMBL, NUP210, NXN, ODAD4, OGG1, ONECUT2, OSBP, OXA1L, OXGR1, OXTR, P2RX7, P3H2, P4HA2, P4HA3, PACRG, PACS1, PAFAH1B1, PAFAH1B2, PAFAH2, PAGR1, PAK5, PAN2, PANK1, PAQR9, PARD6G, PARK7, PARM1, PARP4, PARP6, PARP8, PBX4, PCARE, PCDH19, PCDHAC2, PCED1A, PCP4, PCP4L1, PCSK1N, PDCL3, PDE10A, PDE4A, PDE7B, PDHA1, PDHB, PDS5A, PDZD4, PDZD8, PDZRN3, PEA15, PEBP1, PEBP4, PELI1, PER1, PER2, PFKFB4, PFKP, PGAM1, PGAP4, PGGT1B, PGK1, PHC3, PHF1, PHF19, PHF2, PHF20L1, PHF21A, PHTF1, PHYKPL, PIAS4, PIDD1, PIGBOS1, PIGC, PIGV, PIK3C2B, PIK3C3, PIN1, PJA2, PJVK, PKIB, PKM, PKNOX1, PKP2, PLA2G12A, PLA2G7, PLCE1, PLCG1, PLD6, PLEKHO1, PLOD1, PLPPR2, PLXNA3, PLXNA4, PLXNC1, PMF1-BGLAP, PNPLA6, PNPLA7, POFUT3, POFUT4, POGZ, POLD1, POLD4, POLE, POLN, POLR1F, POLR2E, POLR2K, POLR2M, POMGNT2, POU2F2, PPARGC1A, PPFIBP1, PPIA, PPIL3, PPP1R1C, PPP1R3E, PPP2CA, PPP2R3A, PPP5C, PPT1, PRDM11, PRDM5, PRDM8, PRDX2, PRDX5, PRDX6, PREPL, PRKAR1A, PRKAR1B, PRKCSH, PRKCZ, PRLHR, PRMT3, PROCA1, PRPS1, PRR14, PRRG3, PRSS12, PRUNE2, PSAP, PSAT1, PSD, PSD2, PSMA4, PSMB4, PSMC3IP, PSMD2, PSMD8, PSMG4, PSPH, PTCHD1, PTCHD4, PTDSS2, PTGES3L-AARSD1, PTHLH, PTMS, PTOV1, PTP4A1, PTPDC1, PTPN11, PTPN23, PTPRA, PTPRB, PTPRE, PTPRF, PTPRU, PTRH2, PURG, PUS10, PVALB, PXDNL, QDPR, QSOX1, RAB11FIP2, RAB11FIP3, RAB11FIP5, RAB1A, RAB1B, RAB3A, RAB3GAP2, RAB3IP, RAB6A, RABL2A, RABL2B, RAD18, RAD51B, RAD52, RADIL, RAF1, RAI1, RAI2, RALA, RAN, RANBP3, RANBP6, RANGAP1, RAP1B, RAPGEF3, RARA, RARB, RARS1, RASA3, RASD2, RBBP8, RBFOX3, RBM10, RBM11, RBM12, RBM14, RBM14-RBM4, RBM20, RBM33, RCAN1, RDH11, REC8, REEP5, RELCH, RERE, REXO4, RGS2, RGS4, RHOBTB3, RHOF, RHOQ, RIBC1, RILPL1, RIPOR1, RIT2, RNASEH1, RNASEH2C, RND3, RNF115, RNF130, RNF169, RNF17, RNF215, RNF216, RNH1, ROR1, RPL10A, RPL17-C18orf32, RPP40, RPS17, RPS21, RPUSD2, RRAS, RRP12, RSAD1, RSBN1L, RSL24D1, RSPO3, RSRP1, RTCA, RTEL1, RTF1, RTN1, RTN2, RTN3, RTN4, RTN4RL1, RUBCNL, RWDD1, RXRB, SANBR, SAR1B, SCARB1, SCFD2, SCG2, SCG3, SCHIP1, SCML1, SCML4, SCN1A, SCN1B, SCN3B, SCO2, SCPEP1, SCRIB, SCRN3, SDC3, SDHD, SEC14L2, SEC62, SELENOK, SELENOO, SELENOT, SEMA4A, SEMA4D, SEMA4F, SEMA5B, SEMA6B, SEMA6C, SEPSECS, SEPTIN4, SERINC1, SEZ6L, SEZ6L2, SF3A3, SF3B5, SFMBT2, SFTPD, SGCZ, SGSM1, SGSM2, SGTA, SH2B3, SH2D3C, SH3GL1, SH3RF3, SHC4, SHKBP1, SIAE, SIMC1, SIRPA, SIRT2, SKA1, SKI, SLC10A7, SLC16A6, SLC17A5, SLC19A2, SLC1A4, SLC25A3, SLC25A33, SLC25A36, SLC25A38, SLC25A42, SLC25A44, SLC25A5, SLC26A11, SLC27A1, SLC2A12, SLC32A1, SLC35B1, SLC35B2, SLC35B3, SLC35D4, SLC3A2, SLC43A3, SLC4A4, SLC4A8, SLC66A1, SLC68A1, SLC6A15, SLC6A6, SLC7A7, SLC9B1, SLCO1A2, SLFN5, SLIT1, SLIT2, SMAD1, SMARCB1, SMARCD3, SMC2, SMC5, SMDT1, SMG6, SMG9, SMIM26, SMPD4, SMTN, SMYD2, SMYD5, SNRNP25, SNRPF, SNRPN, SNTA1, SNU13, SNURF, SNX32, SNX8, SOD1, SORBS1, SORBS2, SP1, SP5, SPAG16, SPAG17, SPAG5, SPATS2L, SPECC1L, SPEN, SPHK2, SPICE1, SPINDOC, SPRING1, SPRYD4, SPTSSB, SRBD1, SRCIN1, SRGAP3, SRP14, SRPX, SS18L2, SSBP1, SSR3, SSR4, SST, SSX2IP, ST6GALNAC3, ST6GALNAC5, STAC, STARD10, STAT5B, STBD1, STEAP1, STEAP2, STIM2, STK32B, STK35, STKLD1, STMN2, STMN3, STMN4, STRAP, STS, STX2, SUCLA2, SUCLG1, SUGCT, SUN2, SUPT20H, SUSD4, SV2A, SVIL, SWI5, SYAP1, SYN3, SYNE2, SYT17, SYT4, SYT9, SYVN1, TACR3, TAF9, TAX1BP1, TBC1D1, TBC1D10A, TBC1D2, TBC1D22B, TBC1D25, TBC1D2B, TBC1D4, TBCD, TBKBP1, TBL1Y, TBXAS1, TCEA2, TCEAL6, TCF20, TCTN3, TDG, TDRD3, TECR, TENT5A, TERF2IP, TET3, TFAP2E, TFE3, TFPT, TFRC, TGFA, TGFB2, TGFBI, TGFBR3, TGIF1, THBS4, THG1L, THOP1, THTPA, TIMM17A, TIMM23, TIMP2, TIMP3, TLCD5, TLE1, TLE6, TM2D2, TM7SF2, TM9SF2, TMED10, TMEM109, TMEM120A, TMEM132B, TMEM167A, TMEM178B, TMEM184B, TMEM186, TMEM201, TMEM215, TMEM243, TMEM33, TMOD2, TMPRSS5, TMSB4X, TOM1L1, TOM1L2, TOMM20, TOMM7, TOMM70, TOP2B, TOR1AIP2, TOR3A, TP53I11, TP53INP1, TPBG, TPH2, TPI1, TPM3, TPRA1, TRAF5, TRAPPC1, TRAPPC13, TRAPPC2B, TRERF1, TRHDE, TRIB1, TRIM14, TRIM23, TRIM25, TRIM37, TRIO, TRIOBP, TRMT9B, TRPC5, TRPC6, TRPS1, TSC22D4, TSLIG3A, TSNARE1, TSPAN1, TSPAN17, TSPAN5, TSPOAP1, TSTD1, TTC29, TUBB2A, TUBGCP6, TULP3, TUNAR, TUT1, TXK, TXN, TXNIP, TYK2, TYRO3, U2AF2, UBALD2, UBB, UBE2Z, UBLCP1, UBR5, UBXN8, UEVLD, UGT3A2, UNC5A, UNG, UPP1, UQCRC1, UQCRFS1, UQCRH, UQCRQ, URB2, URGCP, URGCP-MRPS24, UROS, USP13, USP49, USP54, USP6NL, USP8, UTP20, VAMP1, VANGL2, VAPA, VARS2, VASH2, VAV2, VCPIP1, VDAC1, VDAC2, VDAC3, VMA21, VPS11, VPS35, VPS37B, VPS41, VPS50, VPS52, VRK2, VSTM2B, VWA3A, VWC2, WASF2, WDFY2, WDPCP, WDR13, WDR59, WDR6, WDR73, WDR75, WHRN, WNT16, WNT5B, WNT7A, XK, XKR5, XKR6, XKR7, XRN1, XRRA1, XXYLT1, YEATS4, YIF1A, YJEFN3, YLPM1, YWHAB, YWHAZ, ZBED4, ZBTB12, ZBTB17, ZBTB40, ZBTB49, ZBTB8B, ZC3H4, ZCCHC10, ZCCHC14, ZCCHC2, ZDHHC18, ZDHHC20, ZDHHC24, ZDHHC4, ZFAND5, ZFHX2, ZFPM1, ZMYM3, ZMYND8, ZNF160, ZNF232, ZNF25, ZNF3, ZNF324, ZNF335, ZNF347, ZNF385B, ZNF395, ZNF410, ZNF428, ZNF432, ZNF449, ZNF500, ZNF503, ZNF519, ZNF586, ZNF589, ZNF618, ZNF649, ZNF7, ZNF70, ZNF704, ZNF711, ZNF74, ZNF746, ZNF76, ZNF771, ZNF83, ZNRD2, ZPBP, ZSCAN31, ZSWIM1, ZSWIM8, ZWILCH
